Source: Rummagene, which extracts columns of genes from supplementary tables. Genes are given as human symbols even where the study used another organism, and not in the table's order.

Genes (8): F5 F3 F9 F8 F10 F2 ATP5PF F7
Column: main.nxml-Table_3-Unnamed_0

Paper: PMC11551233
